Paper: PMC10204264 (part 1 of 2)
Gene lists read by software from the paper's tables and supplementary files (Rummagene). Names were converted to human gene symbols, whatever the organism studied; row order is not kept.

Column: 40478_2023_1568_MOESM2_ESM.xlsx-Microglia_Macrophages-Unnamed_0
Caption: structural differences: BA4, CB and CSC. We analyzed these samples over a cohort of **2**  Additional file 2: Table of cluster marker genes for all cell lineages
Genes (2036): A2M, ABAT, ABCA1, ABCA12, ABCA2, ABCA8, ABCC4, ABCC5, ABHD17A, ABHD2, ABHD3, ABI1, ABLIM1, ABR, ACAA1, ACACA, ACADM, ACADVL, ACER3, ACO2, ACOT9, ACSBG1, ACSL1, ACSL3, ACTB, ACTG1, ACTN4, ACYP2, ADAM10, ADAM17, ADAM28, ADAM9, ADAMTS10, ADAMTSL2, ADAP2, ADARB2, ADCY2, ADCY7, ADCY8, ADD3, ADGRA3, ADGRB3, ADGRG1, ADGRG6, ADGRL3, ADIPOR2, ADK, AEBP1, AFDN, AFF1, AFF3, AFF4, AFG2A, AGAP1, AGFG1, AGPAT4, AGT, AGTPBP1, AHCYL1, AHDC1, AHI1, AIG1, AK5, AKAP11, AKAP13, AKAP6, AKAP9, AKR1B1, AKT3, ALCAM, ALDH1A1, ALK, ALOX5, AMD1, AMER2, AMPD2, ANK2, ANK3, ANKH, ANKIB1, ANKRD11, ANKRD12, ANKRD28, ANKRD44, ANKS1B, ANKUB1, ANLN, ANO6, ANOS1, ANTXR1, ANXA5, AOAH, AOPEP, AP1S2, AP2A2, APAF1, APBA2, APBB1, APBB1IP, APBB2, APC, APLP1, APLP2, APMAP, APOC1, APOD, APOE, APP, APPBP2, APPL2, AQP1, AQP4, ARAP1, ARAP2, ARF1, ARFGAP3, ARFGEF3, ARHGAP12, ARHGAP15, ARHGAP17, ARHGAP18, ARHGAP21, ARHGAP22, ARHGAP24, ARHGAP25, ARHGAP26, ARHGAP31, ARHGAP5, ARHGAP6, ARHGEF10L, ARHGEF4, ARHGEF6, ARHGEF7, ARID1A, ARID4B, ARID5B, ARIH1, ARL5A, ARL6IP4, ARL8A, ARL8B, ARMH1, ARMH4, ARNT2, ARPC2, ARPP19, ARRDC2, ASAH1, ASAP1, ASPH, ASPNAT, ASPSCR1, ASTN2, ASXL2, ATE1, ATF3, ATF4, ATF6, ATF7IP2, ATG13, ATG2B, ATG7, ATL2, ATM, ATN1, ATP10B, ATP11A, ATP11B, ATP13A3, ATP1A2, ATP1B1, ATP1B2, ATP1B3, ATP2B1, ATP2C1, ATP5F1A, ATP5F1B, ATP5F1E, ATP5ME, ATP6AP1, ATP6V0A1, ATP6V0B, ATP6V1A, ATP6V1B2, ATP6V1C1, ATP8A1, ATP8B4, ATP9A, ATXN1, AUTS2, AXL, AZIN1, AZIN2, B2M, B3GAT1, B3GNT5, B4GALNT4, B4GALT1, BAALC, BACE1, BACH1, BACH2, BASP1, BBX, BCAS1, BCAS2, BCAT1, BCKDHB, BCL2, BCL6, BCLAF1, BCR, BHLHE40, BHLHE41, BICD1, BICRAL, BIN2, BIRC6, BLNK, BMP2K, BMPR1A, BMPR1B, BNC2, BOD1L1, BOK, BRD4, BRWD1, BST2, BTAF1, BTBD1, BTBD3, BTG1, BTG2, C10orf90, C12orf75, C12orf76, C1QA, C1QB, C1QC, C2CD5, C3, C3AR1, C5AR1, C6orf89, C9orf72, CABLES1, CACHD1, CACNA1D, CACNA2D1, CACUL1, CADM1, CADM2, CALM1, CALN1, CALR, CAMK1D, CAMK2G, CAMK2N1, CAMTA1, CANX, CAPG, CAPN7, CAPZA1, CARD11, CARD19, CARNS1, CASK, CAST, CBLB, CCDC146, CCDC66, CCDC85A, CCDC88A, CCDC91, CCDC93, CCL14, CCND3, CCNH, CCNL1, CCNL2, CCNY, CCSER1, CD14, CD163, CD164, CD22, CD44, CD47, CD63, CD68, CD69, CD74, CD81, CD83, CD84, CD9, CD99L2, CDC14B, CDC42BPA, CDH10, CDH20, CDH23, CDHR3, CDK14, CDK18, CDK19, CDKN1A, CDKN1C, CDYL, CEBPA, CEBPB, CEBPD, CECR2, CELF2, CEP170, CEP290, CERCAM, CERS6, CERT1, CHD1, CHD7, CHD9, CHL1, CHST11, CHST15, CHSY1, CHSY3, CIRBP, CKB, CLASP1, CLASP2, CLCN3, CLEC16A, CLIC4, CLIP1, CLK1, CLMN, CLU, CMIP, CMTM5, CMTM6, CMTM7, CNBP, CNDP1, CNP, CNTN1, CNTN2, CNTNAP1, CNTNAP2, CNTNAP4, CNTRL, COBL, COL16A1, COL18A1, COL4A5, COL5A3, COL9A2, COLEC12, COLGALT1, COMMD10, COPA, CORO1C, CORO2B, CPAMD8, CPE, CPEB2, CPEB4, CPED1, CPM, CPNE8, CREB5, CREM, CRYAB, CRYL1, CSDE1, CSF1R, CSF2RA, CSF3R, CSK, CSMD1, CSNK1G2, CSRP1, CST3, CTBP2, CTCF, CTDSP2, CTDSPL, CTIF, CTNNA2, CTNNA3, CTNNB1, CTNND1, CTNND2, CTSB, CTSH, CTSL, CTSS, CTSZ, CTTNBP2NL, CUX1, CX3CR1, CXCL16, CXCR4, CYBA, CYBB, CYCS, CYFIP1, CYLD, CYP27A1, CYRIA, CYRIB, CYTH1, CYTH3, CYTIP, DAAM2, DAB1, DAGLB, DAPK1, DARS1, DCLK1, DCLK2, DCTN4, DDIT4, DDR1, DDX21, DDX24, DDX6, DEF6, DENND11, DENND1A, DENND1B, DENND2B, DENND3, DENND4A, DENND4C, DENND5A, DENND5B, DGKB, DGKD, DGKG, DHCR24, DHRS3, DHX34, DHX36, DHX9, DIAPH2, DICER1, DIP2A, DIP2B, DIP2C, DISC1, DLC1, DLEU7, DLG1, DLG2, DLGAP1, DMD, DMXL2, DNAAF9, DNAJA1, DNAJB1, DNAJB2, DNAJB6, DNAJC1, DNAJC13, DNAJC3, DNAJC6, DNER, DNM2, DNM3, DOCK1, DOCK10, DOCK2, DOCK3, DOCK4, DOCK5, DOCK7, DOCK8, DOCK9, DOP1B, DPP10, DPP6, DPP7, DPYD, DPYSL2, DPYSL3, DPYSL5, DSCAM, DSCAML1, DST, DTNA, DTNB, DUSP1, DUSP10, DYNC1H1, DYNC1LI2, DYNC2I1, DYNLL1, DYNLRB1, DYRK1A, EDA, EDEM1, EDIL3, EDNRB, EEF1A1, EEF2, EEIG2, EFCAB14, EFEMP1, EFHD1, EFR3A, EID1, EIF1, EIF1AX, EIF2AK4, EIF3A, EIF4B, EIF4G2, EIF4G3, ELAPOR2, ELAVL3, ELF1, ELF2, ELK3, ELL2, ELOVL1, ELOVL5, EMB, EML1, EML4, ENOSF1, ENOX1, ENPP2, ENTPD1, ENTREP1, EPB41, EPB41L2, EPB41L3, EPC2, EPN2, EPS15, EPS8, EPSTI1, ERBB4, ERBIN, ERGIC1, ERMN, ESR1, ESYT2, ETF1, ETV5, ETV6, EVL, EXOC6B, EYA2, EZR, F13A1, FA2H, FADS2, FAF2, FAIM2, FAM107B, FAM110B, FAM120A, FAM124A, FAM13A, FAM13C, FAM149A, FAM171A1, FAM50A, FANCL, FAR1, FARP1, FARP2, FAT3, FAU, FBXL4, FBXL7, FBXO11, FBXO7, FCGR2A, FCGRT, FCHO2, FCHSD2, FDFT1, FEZ1, FGD2, FGFR2, FGFR3, FGGY, FGL2, FIS1, FKBP5, FLI1, FMN1, FMN2, FMNL1, FMNL2, FMNL3, FNBP1, FNBP1L, FNDC3A, FNDC3B, FNIP2, FOLH1, FOS, FOXK2, FOXN2, FOXN3, FOXO1, FOXO3, FOXP2, FRMD4A, FRMD4B, FRMD5, FRY, FRYL, FTH1, FTL, FUT8, FUT9, FXYD1, FYB1, FYN, G3BP2, GAB1, GAB2, GABARAPL1, GABRB1, GAK, GALNT1, GALNT10, GALNT13, GALNT2, GAN, GAPDH, GAREM1, GAS6, GAS7, GATM, GCNT2, GDAP2, GDI1, GFAP, GIGYF1, GIMAP4, GJA1, GLCE, GLDN, GLIS3, GLS, GLTP, GLUD1, GLUL, GM2A, GNA12, GNA13, GNAI1, GNAI2, GNAO1, GNAQ, GNB4, GNG2, GNPTAB, GNS, GOLGA4, GOLGB1, GOLIM4, GORASP1, GPBP1, GPBP1L1, GPC5, GPC6, GPCPD1, GPD2, GPHN, GPM6A, GPM6B, GPNMB, GPR155, GPR183, GPR34, GPR37, GPR75-ASB3, GPRC5B, GPRIN3, GPS1, GPX4, GRAMD2B, GRAMD4, GRB2, GRIA2, GRIA4, GRID1, GRID2, GRINA, GRK3, GRM3, GRN, GSAP, GSDME, GSE1, GSN, GTF2IRD1, GTPBP4, GUCY1A1, GUK1, GYPC, H2AC6, H3-3A, H3-3B, HADHB, HAPLN2, HAVCR2, HBP1, HBS1L, HCK, HCN2, HDAC9, HECW2, HELZ, HEPACAM, HERPUD1, HEXB, HHATL, HHIP, HIF1A, HIF3A, HIP1, HIPK2, HIVEP3, HK2, HLA-A, HLA-C, HLA-DMA, HLA-DMB, HLA-DPA1, HLA-DPB1, HLA-DQA1, HLA-DQB1, HLA-DRA, HLA-DRB1, HLA-DRB5, HLA-E, HMGB1, HMGN1, HMOX1, HNRNPA1, HNRNPA2B1, HNRNPA3, HNRNPH1, HNRNPH3, HNRNPL, HNRNPM, HNRNPU, HPCAL1, HPSE, HPSE2, HS3ST4, HS3ST5, HSP90AA1, HSP90AB1, HSP90B1, HSPA1A, HSPA1B, HSPA2, HSPA4, HSPA5, HSPA9, HSPB1, HSPB8, HSPD1, HSPH1, HTRA1, ID2, IER3, IFI44, IFI44L, IFNGR1, IFRD1, IFT122, IFT172, IFT25, IGF2R, IGSF21, IKZF1, IL10RA, IL13RA1, IL15, IL17RA, IL18, IL1RAPL1, IL3RA, IL6ST, ILF3, IMMP2L, INAFM2, INF2, INPP4A, INPP5D, INPP5F, INSIG1, INSR, IPCEF1, IPO7, IQGAP1, IQGAP2, IRAG1, IRAG2, IRAK2, IRAK3, IRF8, IRS2, ITGA2, ITGA9, ITGAM, ITGAV, ITGAX, ITGB1, ITGB2, ITGB4, ITGB5, ITGB8, ITM2C, ITPKB, ITPR1, ITPR2, ITSN1, ITSN2, JAK2, JAM3, JARID2, JAZF1, JDP2, JUNB, JUND, KALRN, KANK1, KANSL1, KAT2B, KAT6A, KAT6B, KATNIP, KAZN, KBTBD12, KCNAB1, KCND2, KCNH8, KCNIP1, KCNJ5, KCNK13, KCNMA1, KCNN3, KCNQ3, KCTD1, KCTD12, KCTD3, KCTD8, KDM4B, KHDRBS3, KIAA1958, KIDINS220, KIF13A, KIF13B, KIF16B, KIF1A, KIF1B, KIF21A, KIF26B, KIF2A, KIF5C, KIRREL3, KIZ, KLF12, KLF3, KLF7, KLHL18, KLHL2, KLHL24, KLHL32, KLHL5, KLHL6, KMT2C, KMT2E, KRCC1, KSR2, KYNU, LAMA2, LAMP1, LAMP2, LANCL1, LAPTM4A, LAPTM5, LARP1, LARP4B, LCAT, LCNL1, LCP1, LCP2, LDB3, LDLRAD3, LDLRAD4, LGALS1, LGALS3, LGALS3BP, LGALS9, LGMN, LGR4, LHFPL2, LHFPL6, LIFR, LIMCH1, LIMD1, LIMS1, LIPA, LITAF, LMBR1L, LMBRD1, LMTK1, LPAR1, LPAR5, LPCAT1, LPGAT1, LPIN1, LPIN2, LPXN, LRCH1, LRIG1, LRMDA, LRP1, LRP1B, LRP2, LRRC4C, LRRC8B, LRRFIP1, LRRFIP2, LRRK1, LRSAM1, LSAMP, LST1, LTA4H, LTBP3, LTC4S, LUZP2, LY86, LYN, LYPLAL1, LYST, LYVE1, MACF1, MAFB, MAG, MAGI1, MAGI2, MAL, MALT1, MAMDC2, MAML3, MAN1A1, MAN2A1, MANBA, MAP1A, MAP1B, MAP2K1, MAP3K1, MAP3K2, MAP3K21, MAP3K5, MAP3K8, MAP4K3, MAP4K4, MAP4K5, MAP7, MAP7D1, MAPK10, MAPK4, MAPK8IP1, MAPKAPK2, MAPRE2, MAPT, MARCHF1, MARCHF3, MARCHF6, MARCKS, MARCKSL1, MAST3, MAT2A, MB21D2, MBNL1, MBNL2, MBOAT2, MBP, MCC, MCF2L, MCF2L2, MCL1, MCRIP1, MCTP1, MDGA2, MECP2, MEF2A, MEF2C, MEF2D, MEGF10, MEGF9, MEIS2, MERTK, MFSD1, MFSD11, MGAT1, MGAT4A, MGAT4C, MGAT5, MGLL, MIB2, MICAL3, MICOS10, MIDN, MINDY2, MITF, MKNK1, MLXIPL, MNAT1, MOB1B, MOB3B, MOBP, MOG, MORC3, MORF4L1, MORF4L2, MPDZ, MPZL1, MRAS, MRC1, MRPL41, MRTFA, MS4A4A, MS4A4E, MS4A6A, MS4A7, MSI2, MSN, MSR1, MT-ATP6, MT-ATP8, MT-CO1, MT-CO2, MT-CO3, MT-ND1, MT-ND2, MT-ND3, MT-ND4, MT-ND4L, MT-ND5, MT2A, MT3, MTCH1, MTHFD1L, MTMR14, MTMR3, MTSS1, MTURN, MTUS1, MTX2, MVB12B, MXI1, MYCBP2, MYO10, MYO16, MYO1D, MYO1E, MYO1F, MYO5A, MYO6, MYO9A, MYO9B, MYOF, MYRF, NAA50, NACA, NAGK, NALCN, NALF1, NAMPT, NAP1L1, NAP1L4, NAPA, NAV1, NAV2, NAV3, NBEAL1, NCAM1, NCAM2, NCK1, NCK2, NCKAP1L, NCKAP5, NCOA1, NCOA3, NCOA7, NDRG1, NDRG2, NEBL, NECAB1, NEDD4L, NEDD9, NEGR1, NEK7, NEO1, NFASC, NFAT5, NFATC3, NFE2L2, NFIA, NFIB, NFIL3, NFIX, NFKB1, NHSL1, NICOL1, NINJ1, NIPA2, NKAIN2, NKAIN3, NKD1, NKX6-2, NLGN1, NLK, NLRP1, NOL4L, NOP58, NOTCH2, NOVA1, NPAS2, NPAS3, NPL, NR3C1, NR3C2, NR4A1, NR4A2, NR4A3, NRBP2, NRCAM, NRF1, NRG3, NRIP1, NRP1, NRP2, NRXN1, NRXN3, NSD1, NSD3, NSMF, NT5C2, NT5DC1, NTM, NTNG1, NTRK2, NTRK3, NUAK1, NUCB1, NUCKS1, NUCLEOLIN, NUMB, NUP98, NUPR1, OGA, OGFRL1, OLIG1, OLR1, OPHN1, OSBPL11, OSBPL3, OSBPL6, OSBPL8, OSBPL9, OSTM1, OTUD7A, OTUD7B, OTULINL, OXR1, P2RX4, P2RX7, P2RY12, P2RY13, P3H2, P4HA1, PAAF1, PABPC1, PABPC4, PACS1, PACS2, PACSIN2, PADI2, PAFAH1B1, PAG1, PALD1, PALM, PALS1, PAM, PAMR1, PANK2, PAPOLG, PAQR6, PARD3, PARD3B, PARP14, PARP4, PARP9, PBX1, PBX3, PBXIP1, PCBP1, PCBP4, PCDH9, PCED1B, PCGF5, PCNX2, PCSK6, PDCD4, PDE1A, PDE1C, PDE3A, PDE3B, PDE4B, PDE4D, PDE7B, PDE8A, PDGFB, PDGFC, PDK3, PDS5A, PDS5B, PDXK, PDZRN3, PEA15, PEAK1, PEBP1, PELI1, PEX5L, PFDN5, PFKFB3, PFKL, PFN1, PGK1, PGM5, PGRMC1, PHACTR2, PHACTR3, PHACTR4, PHC2, PHF20, PHLDB1, PHLPP1, PHYHIPL, PIAS1, PICALM, PID1, PIEZO2, PIK3AP1, PIK3CD, PIK3R1, PIK3R5, PIP4K2A, PIP5K1B, PITPNC1, PJA2, PKD2, PKM, PKN2, PKP4, PLA2G15, PLA2G4A, PLA2G7, PLAAT3, PLAUR, PLCB1, PLCB2, PLCG2, PLCL1, PLCL2, PLCXD3, PLD3, PLEKHA2, PLEKHA5, PLEKHB1, PLEKHG1, PLEKHH1, PLP1, PLPP1, PLSCR1, PLXDC2, PLXNB1, PLXNC1, PLXND1, PMEPA1, PMP22, PNPLA7, POGZ, POLR2F, PON2, POU2F2, PPARD, PPARG, PPFIA1, PPFIA2, PPM1H, PPP1CB, PPP1R12B, PPP1R14A, PPP1R15A, PPP1R16B, PPP1R21, PPP1R9A, PPP2R1A, PPP2R2A, PPP2R2B, PPP2R2D, PPP6R2, PPP6R3, PPT1, PRAM1, PRDM1, PRDM10, PRDM11, PRDX1, PREX1, PREX2, PRICKLE2, PRKAA1, PRKACB, PRKAG2, PRKCA, PRKCD, PRKCE, PRKCH, PRKD1, PRKG1, PRNP, PRPF38B, PRPF6, PRPSAP1, PRR5L, PRRC2C, PRRG1, PRUNE2, PSAP, PSD3, PSEN1, PSMA1, PSME4, PSMG2, PTBP2, PTBP3, PTEN, PTGDS, PTGES3, PTK2, PTK2B, PTMA, PTP4A2, PTPN14, PTPRD, PTPRE, PTPRG, PTPRJ, PTPRK, PTPRZ1, PUM1, PUM2, PURA, PXK, QKI, QTMAN, R3HCC1L, R3HDM1, R3HDM2, RAB11A, RAB1A, RAB20, RAB21, RAB30, RAB31, RAB6A, RAB8B, RABGAP1L, RACK1, RAD21, RAD51B, RALGAPA2, RALGPS1, RANBP2, RANBP9, RAP1A, RAP1B, RAP1GAP2, RAPGEF1, RAPGEF3, RAPGEF5, RAPH1, RASA2, RASAL2, RASAL3, RASGEF1B, RASGEF1C, RASGRF2, RASGRP3, RASSF2, RASSF3, RASSF5, RASSF8, RBCK1, RBFOX1, RBFOX2, RBM10, RBM39, RBM47, RBM5, RBM6, RBMS1, RBPJ, RBX1, RCAN2, RCBTB2, RCC2, RCOR1, RCSD1, RDX, REEP3, REL, REPS2, RERE, RETREG1, REV3L, RFTN2, RFX2, RFX3, RFX4, RGL1, RGMA, RGS1, RGS10, RGS16, RGS2, RGS6, RGS7, RHBDF2, RHEB, RHOB, RHOQ, RHOU, RHPN1, RIC1, RILPL2, RIN2, RING1, RIPK2, RLF, RMDN1, RNASE1, RNASET2, RNF13, RNF130, RNF144B, RNF149, RNF150, RNF220, RNMT, ROBO1, ROBO2, RORA, RPA1, RPL10, RPL10A, RPL11, RPL12, RPL13, RPL13A, RPL14, RPL18, RPL19, RPL21, RPL23, RPL23A, RPL27A, RPL28, RPL29, RPL3, RPL30, RPL31, RPL32, RPL34, RPL35, RPL35A, RPL36, RPL37, RPL37A, RPL38, RPL39, RPL4, RPL5, RPL6, RPL7A, RPL8, RPL9, RPLP0, RPLP1, RPLP2, RPS11, RPS12, RPS14, RPS15, RPS15A, RPS16, RPS18, RPS19, RPS2, RPS20, RPS21, RPS23, RPS24, RPS25, RPS27, RPS27A, RPS28, RPS29, RPS3, RPS4X, RPS5, RPS6, RPS6KA2, RPS6KA3, RPS7, RPS8, RPS9, RPSA, RPSA2, RRBP1, RREB1, RTN1, RTN3, RTN4, RTTN, RUBCN, RUBCNL, RUFY3, RUNX2, RYBP, RYR1, RYR3, S100A11, S100B, S100Z, SAFB2, SAMD12, SAMD4A, SAMSN1, SAMTOR, SARAF, SASH1, SAT1, SAT2, SATB1, SCARB1, SCARB2, SCD, SCD5, SCIN, SCPEP1, SDCBP, SDCBP2, SDCCAG8, SDK1, SEC14L1, SEC62, SECISBP2L, SELENOF, SELENOP, SELENOW, SEMA3B, SEMA4D, SEMA6A, SENP6, SEPTIN4, SEPTIN6, SEPTIN7, SERF2, SERINC1, SERINC5, SERP1, SERPINB9, SERPINE2, SESN1, SESN3, SESTD1, SET, SETBP1, SF3B2, SFMBT2, SFXN5, SGCD, SGIP1, SGK1, SGMS1, SGPP1, SH2B3, SH3BGRL, SH3D19, SH3GL3, SH3KBP1, SH3PXD2A, SH3RF3, SH3TC1, SHANK3, SHISA6, SHROOM3, SHROOM4, SHTN1, SIGLEC1, SIK3, SIPA1, SIPA1L1, SIPA1L2, SIRPA, SIRT2, SKI, SKIL, SKP1, SLAIN1, SLC11A1, SLC12A2, SLC13A3, SLC14A1, SLC15A2, SLC15A3, SLC16A3, SLC17A5, SLC18B1, SLC1A2, SLC1A3, SLC20A2, SLC22A23, SLC24A2, SLC24A4, SLC25A29, SLC25A33, SLC25A37, SLC25A6, SLC26A3, SLC2A13, SLC2A3, SLC2A5, SLC2A9, SLC38A1, SLC38A6, SLC43A2, SLC44A1, SLC44A2, SLC49A4, SLC4A4, SLC4A7, SLC5A11, SLC6A11, SLC7A5, SLC7A6, SLC8A1, SLC9A8, SLC9A9, SLCO1A2, SLCO2B1, SLCO3A1, SLMAP, SMAP2, SMCHD1, SMS, SMURF1, SNAP23, SNAP25, SND1, SNORC, SNRNP70, SNTA1, SNX24, SNX29, SNX3, SNX30, SNX6, SNX8, SNX9, SOAT1, SOBP, SOCS6, SORBS1, SORL1, SORT1, SOX5, SOX6, SOX8, SP140, SPAG9, SPARC, SPARCL1, SPART, SPATA20, SPATA6, SPATS2L, SPECC1, SPIRE1, SPOCK1, SPOCK3, SPON1, SPP1, SPPL2B, SPPL3, SPRED1, SPTBN1, SQSTM1, SRCIN1, SREBF2, SRGAP1, SRGAP2, SRGAP2B, SRGAP2C, SRGN, SRP14, SRRM1, SRRM2, SRSF3, SRSF4, SRSF5, SSBP2, SSH1, SSH2, SSR3, ST13, ST18, ST3GAL1, ST3GAL5, ST3GAL6, ST6GAL1, ST6GALNAC3, ST7, ST8SIA4, STAB1, STAMBPL1, STARD13, STAT2, STAT3, STAU1, STK17A, STK17B, STK32A, STK38, STK39, STK4, STMN4, STRBP, STRN, STX7, SUCLG2, SUCO, SUN2, SUSD1, SUSD3, SUSD6, SWAP70, SYAP1, SYK, SYNDIG1, SYNE1, SYNJ1, SYNJ2, SYPL1, SYT11, SYT6, SYTL3, TAB2, TACC1, TAGAP, TAL1, TAMALIN, TANC1, TANC2, TANGO2, TARS3, TBC1D1, TBC1D14, TBC1D22A, TBC1D2B, TBC1D4, TBC1D5, TBC1D8, TBCB, TBK1, TBXAS1, TCF12, TCF4, TCF7L1, TCF7L2, TDRD3, TEAD1, TECPR2, TENM2, TENM4, TENT2, TENT4A, TENT4B, TET3, TF, TFEB, TFEC, TFRC, TGFBI, TGFBR1, TGFBR2, THBD, THEMIS2, THRB, TIAM1, TIMP2, TIMP3, TJP1, TLE4, TLE5, TLN2, TLR2, TM6SF1, TMBIM6, TMC6, TMC8, TMCC1, TMCC3, TMED10, TMED8, TMEFF2, TMEM117, TMEM123, TMEM131L, TMEM132A, TMEM135, TMEM144, TMEM151A, TMEM156, TMEM165, TMEM51, TMEM59, TMEM87A, TMIGD3, TMSB10, TMSB4X, TMTC2, TNC, TNFAIP2, TNFAIP8, TNFRSF1B, TNIK, TNPO2, TNR, TNRC18, TNRC6C, TNS3, TOM1L2, TOP1, TOP2B, TP53BP2, TPCN1, TPM4, TPP1, TPPP, TPRG1, TPT1, TRA2B, TRAF3, TRAF3IP3, TRANK1, TREM2, TRIM14, TRIM2, TRIM9, TRPC4AP, TRPM3, TRPM7, TRPS1, TSC22D1, TSC22D2, TSHZ2, TSPAN3, TSPAN5, TSPO, TTC28, TTC7A, TTC7B, TTLL11, TTLL7, TTN, TTYH1, TTYH2, TTYH3, TUBA1A, TUBA1B, TUBB2B, TUBB4A, TULP4, TUT7, TXNIP, TXNRD1, TYROBP, UBA52, UBAC2, UBASH3B, UBB, UBC, UBE2B, UBE2D3, UBE2E2, UBE2H, UBE2K, UBN2, UBR5, UBXN2B, UCHL1, UGCG, UGT8, ULK2, UMAD1, UNC5C, UPF2, UPF3A, UQCRB, USP14, USP15, USP31, USP36, USP47, USP53, USP54, USP6NL, USP9X, USP9Y, USPL1, UST, UTP6, UTRN, UVRAG, VAPA, VASH1, VAV1, VAV3, VCAN, VEGFA, VIM, VMP1, VPS26A, VPS37B, VRK2, VSIG4, VSIR, WAC, WARS1, WASF2, WBP2, WDFY2, WDFY3, WDFY4, WDR13, WDR45B, WDR49, WDR6, WIPF1, WIPF2, WIPF3, WIPI2, WLS, WNK1, WSB1, WWOX, WWP1, WWP2, XPO6, XPR1, XYLT1, YPEL2, YTHDC1, YTHDF3, YWHAB, YWHAE, YWHAG, YWHAQ, YWHAZ, YY1, ZBTB16, ZBTB20, ZBTB38, ZBTB46, ZBTB7A, ZBTB7C, ZC3H12C, ZC3HAV1, ZCCHC24, ZDHHC14, ZDHHC17, ZDHHC2, ZDHHC20, ZEB1, ZEB2, ZFAND3, ZFAND5, ZFAND6, ZFHX3, ZFP36, ZFP36L1, ZFP36L2, ZFPM2, ZFYVE16, ZFYVE26, ZHX2, ZHX3, ZKSCAN1, ZMAT1, ZMIZ1, ZMYM2, ZNF148, ZNF277, ZNF331, ZNF521, ZNF536, ZNF592, ZNF652, ZNF704, ZNF710, ZNF804A, ZNF846, ZNRF2, ZNRF3, ZRANB1, ZSWIM6
